Gene lists read by software from the paper's tables and supplementary files (Rummagene). Names were converted to human gene symbols, whatever the organism studied; row order is not kept.

Genes (6): ABCA1, ABCG1, CD36, CES1, CES3, GAPDH
Column: tx500221a.nxml--gene
Caption: Human THP-**1**  Primer Sequences Used for Quantitative Real-Time PCRABCA1ABCG1CD36SR-A (MSR1)GAPDHCES1CES3

Paper: PMC4203386
